Paper: PMC9982073 (part 3 of 3)
Gene lists read by software from the paper's tables and supplementary files (Rummagene). Names were converted to human gene symbols, whatever the organism studied; row order is not kept.

Column: sxac086_suppl_supplementary_table_s5.xlsx-genecluster1-Cluster_D3
Caption: 3 clusters by consensus clustering. The genes in each cluster can be found in **Supplementary Table S5**  Click here for additional data file
Genes (633): AARS1, ACAT2, ACKR5, ACLY, ACSL3, ACSL4, ACSS2, ACTN4, ACTR1A, ACTR2, ADAMTSL2, ADIPOR1, AKAP12, ALDH18A1, AMOTL2, ANAPC11, ANKRD1, ANKRD50, ANLN, ANP32B, AP1B1, AP2S1, ARCN1, ARF1, ARHGAP11A, ARHGAP19, ARHGAP23, ARL4D, ARL6IP1, ASF1B, ASPM, ATAD2, ATF4, ATP1B3, ATP5F1B, ATP6AP1, AUNIP, AURKA, AURKB, BAG6, BCL2L12, BIRC5, BMP10, BMP4, BSG, BTBD3, BTF3, BTG2, BTG3, BUB1, BUB1B, C1GALT1, C9orf40, CALM3, CALU, CAPN2, CAPZB, CBL, CBX3, CBX5, CCNA2, CCNB1, CCNB1IP1, CCNB2, CCNF, CD164, CD63, CD99, CDC20, CDC25B, CDC25C, CDC34, CDCA2, CDCA8, CDK1, CDK16, CDK5RAP2, CDKN3, CDR2, CDT1, CENPA, CENPE, CENPF, CENPH, CENPI, CENPN, CENPU, CENPW, CEP55, CHCHD2, CHMP5, CIT, CKAP2, CKAP2L, CKAP4, CKAP5, CKS1B, CKS2, CLDN6, CLIC4, CNBP, CNOT1, COL1A1, COL5A1, COL5A2, COPA, COPB1, COPB2, COPG1, CORO1B, COX5A, COX6B1, COX7A2, COX8A, CPAP, CPD, CPE, CREB3L1, CRK, CTNNAL1, CYP2S1, DAP, DDOST, DDX39A, DEK, DEPDC1, DEPDC1B, DERA, DHCR7, DIAPH3, DIPK2B, DLGAP5, DNAJC1, DRAP1, DSN1, DSTN, DYNLL2, DYSF, EBP, ECT2, EFNB1, EGFL7, EHD2, EIF2S2, EIF4H, ELOVL1, ELOVL5, ELOVL6, EMD, EML4, EPHA2, EPRS1, ERG28, ERLEC1, ERVH48-1, ESPL1, ESYT1, ETV4, EVA1B, FADS1, FADS2, FAM168B, FANCD2, FANCI, FAU, FBLN1, FBXL5, FBXO5, FDFT1, FDPS, FERMT2, FKBP10, FLI1, FLT4, FOXM1, FSCN1, FSTL1, FTH1, FTL, FUBP1, FXYD5, FZD2, G2E3, G3BP2, GABARAPL1, GADD45A, GALNT1, GANAB, GAS2L3, GDF15, GDI1, GDI2, GFPT1, GGH, GIT1, GJC1, GLA, GLS, GLUD1, GNB1, GNB2, GNG5, GOLT1B, GORASP2, GPC4, GPN3, GPSM3, GRB10, GTF3C5, GTSE1, GYG1, H2AX, H2AZ2, HACD3, HAUS1, HAX1, HDAC1, HDAC5, HDAC7, HDGF, HDLBP, HIF1A, HINT1, HJURP, HK1, HLA-DRB1, HMCES, HMGA1, HMGB2, HMGB3, HMGCR, HMGCS1, HMGN1, HMMR, HNRNPA1, HNRNPA2B1, HNRNPA3, HNRNPC, HNRNPH3, HNRNPUL1, HOPX, HPS3, HSD17B7, HSP90AB1, HSP90B1, IARS2, IDH2, IDI1, IDS, IER5, IER5L, IFITM1, IFITM2, IFITM3, ILF2, IMPDH2, INCENP, INPP5F, INSIG1, IPO7, IQGAP1, IQGAP3, IRX3, ITGA10, ITGA3, IVNS1ABP, JCAD, JPT1, JUND, JUP, KANK3, KCTD20, KDELR2, KDELR3, KHDRBS1, KIF11, KIF14, KIF18A, KIF18B, KIF20A, KIF20B, KIF22, KIF23, KIF2C, KIF4A, KIFC1, KLHDC3, KNL1, KNSTRN, KNTC1, KPNA2, KYAT3, LAMB1, LAPTM5, LBR, LDLR, LGALS1, LIN28A, LITAF, LMAN1, LMAN2, LMNA, LONRF1, LOXL2, LSM2, LSM4, LSS, LYN, MACF1, MAD2L1, MAGED1, MAN2A1, MAPK6, MAPKAPK2, MCM8, MDH2, MEIS3, MELK, METAP2, MFGE8, MGAT5, MGME1, MIS18BP1, MKI67, MLF2, MND1, MOB1B, MORF4L2, MRPL17, MSMO1, MSN, MT-ND4, MT-ND4L, MTMR2, MTPN, MVD, MXD3, MYBL2, MYDGF, MYH10, MYO1C, MZT1, NAB2, NAGA, NCAPD2, NCAPG, NCAPG2, NCAPH, NCKIPSD, NDC80, NDE1, NDUFA1, NDUFA8, NDUFB3, NDUFB4, NEK2, NELFB, NEMP1, NEU1, NHERF1, NIBAN2, NMD3, NOMO1, NOS2, NPR1, NQO1, NRDC, NRGN, NRP2, NT5DC2, NUCKS1, NUDT21, NUF2, NUSAP1, ODF2, OIP5, OLFML3, ORC6, OST4, OSTC, P3H1, P3H3, P4HA1, P4HB, PALD1, PANK3, PATL1, PBK, PCDH17, PCMT1, PCNP, PCSK9, PCYT2, PDGFB, PDIA6, PEA15, PERP, PFN2, PHC2, PHF19, PIF1, PIK3C2A, PIKFYVE, PIM1, PIM3, PIMREG, PKDCC, PKN3, PLCB3, PLCXD1, PLEKHB2, PLK1, PLK2, PLK4, PLXNA2, PNRC2, POC1A, POLD2, POLR3D, PPDPF, PPM1F, PPP1CC, PPP1R15B, PPP2R5D, PPT1, PRC1, PRDX3, PRDX4, PRDX6, PRKCSH, PRR11, PRRC2A, PRTG, PSMD10, PSRC1, PSTPIP2, PTBP1, PTGES3, PTK2, PTMS, PTN, PTPA, PTPRF, PTTG1, PYCR1, RAB11A, RAB1B, RAC3, RACGAP1, RAD21, RAD51AP1, RANGAP1, RAP2A, RASA3, RASL10A, RBPMS2, RBX1, RCC1, RCN1, RCN3, RCOR1, RCSD1, REEP4, RHBDF1, RHEB, RHOA, RNF26, RPA1, RPL10, RPL11, RPL12, RPL13, RPL18, RPL19, RPL24, RPL27, RPL27A, RPL29, RPL3, RPL31, RPL34, RPL39L, RPL4, RPL7A, RPL8, RPLP0, RPLP1, RPLP2, RPN1, RPN2, RPS11, RPS12, RPS13, RPS14, RPS16, RPS18, RPS19, RPS2, RPS21, RPS24, RPS25, RPS27, RPS27A, RPS3, RPS3A, RPS4X, RPS6KA1, RPS8, RPS9, RRBP1, RTCB, RUVBL2, S100A13, S100A16, S100A3, SACK1D, SAE1, SCD, SCRN1, SEC13, SEC24D, SEC61G, SEMA3F, SERP1, SERPINE2, SERPINH1, SF3B6, SFPQ, SFRP1, SGO2, SH2B3, SH3GLB1, SHC1, SHCBP1, SIPA1L2, SKA1, SKA2, SLC12A4, SLC16A3, SLC20A1, SLC25A1, SLC25A3, SLC25A5, SLC39A7, SMC4, SMCO4, SMOX, SNAI1, SND1, SOCS3, SORBS1, SPAG5, SPARC, SPC24, SPC25, SPTAN1, SQLE, SRP54, SRP9, SRPRA, SSRP1, STARD4, STARD8, STIL, STMN1, STRAP, STT3B, STX3, SUGP2, SURF4, SV2A, SYPL1, TACC3, TAF7, TBCA, TIMELESS, TIMP1, TK1, TKT, TM4SF1, TM4SF18, TMBIM6, TMED9, TMEM50A, TMEM97, TMSB15A, TNFRSF10B, TNPO3, TOP2A, TOR4A, TP53I11, TPX2, TRIM28, TRIM5, TRIM71, TRIP6, TRMT112, TROAP, TSC22D1, TTK, TTYH3, TUBB4B, UBA52, UBALD2, UBASH3B, UBB, UBC, UBE2C, UBE2K, UBE2S, UBE2T, UBL5, UQCR10, USO1, VAMP7, VAMP8, VANGL2, VASN, VAV3, VBP1, VDAC3, VWA5A, WDHD1, WWP1, XPO1, YIF1B, YOD1, YWHAE, ZBTB39, ZC3HAV1, ZCCHC3, ZFP36L1, ZMYND8

Column: sxac086_suppl_supplementary_table_s5.xlsx-genecluster1-Cluster_S1
Caption: 3 clusters by consensus clustering. The genes in each cluster can be found in **Supplementary Table S5**  Click here for additional data file
Genes (906): AAMP, ABCA2, ABL1, ABRA, ACADVL, ACP3, ACTA2, ACTC1, ACTN4, ADAM9, ADAMTS1, ADAMTS12, ADCY6, ADD1, ADGRA2, ADGRG6, ADGRL2, AEBP1, AFAP1L2, AGRN, AHCY, AHNAK, AJM1, AJUBA, AK3, AKR1A1, AKR7A2, ALDH1A1, ALKBH5, ALKBH7, ALPK2, ALPK3, ALX1, AMOT, ANAPC13, ANAPC16, ANKRA2, ANKRD10, AP1S1, APBB1, APLP1, APLP2, APOA1, APOA2, APOE, APP, ARF1, ARGLU1, ARHGAP1, ARHGAP42, ARHGDIB, ARHGEF17, ARID3A, ARL6IP5, ARMCX1, ARRDC3, ARRDC4, ASAP3, ASMTL, ATF7IP, ATG4B, ATP1B2, ATP2B1, ATP2B4, ATP5F1A, ATP5F1B, ATP5F1C, ATP5MC2, ATP5MK, ATP5PB, ATP6AP1, ATP6V0E1, ATP6V1A, ATP6V1F, AXL, B2M, B4GALNT4, B4GAT1, BACE1, BAMBI, BASP1, BCAM, BEX1, BEX3, BGN, BMF, BMP1, BMP10, BMP2, BMP4, BMPER, BNIP3L, BOD1, BRK1, BST2, BTG1, C11orf68, C1GALT1, C1orf198, C1orf21, C20orf96, CADM4, CALD1, CALM2, CALM3, CALU, CAMK2D, CAMK2G, CAMLG, CAP2, CAPN1, CBLN2, CCDC183, CCDC8, CCDC80, CCN2, CCNL2, CD24, CD248, CD46, CDC34, CDC42EP5, CDC50A, CDCA7L, CDH13, CDH2, CDIPT, CDK6, CDKN1B, CDKN1C, CDKN2B, CEMIP2, CGNL1, CHCHD10, CHD3, CHD4, CHMP2A, CHP1, CIRBP, CKAP4, CKB, CLEC11A, CLIP3, CLSTN1, CNTFR, CNTNAP1, COL11A1, COL18A1, COL1A1, COL1A2, COL2A1, COL3A1, COL4A1, COL4A2, COL4A6, COL6A1, COL6A2, COL9A3, COPS6, COPZ1, COQ5, CORO6, COX5A, COX7C, CPE, CPED1, CPNE2, CPSF1, CPXM1, CRAT, CRB2, CREB3L1, CREG1, CRELD1, CRIP2, CRLS1, CRTAP, CSPG4, CSRP2, CST3, CTDSP2, CTHRC1, CTNND1, CTSB, CTSL, CTSV, CTSZ, CUEDC2, CUL1, CUL7, CXCL14, CXXC4, CYB5R3, CYC1, CYP27A1, CYSLTR2, DACT3, DAG1, DCAF7, DCAKD, DCHS1, DDAH1, DDAH2, DDB2, DDIT4, DDOST, DDX17, DDX39B, DECR1, DEGS1, DENND4C, DENND5B, DES, DGCR6L, DGKI, DKK1, DKK3, DLAT, DNAJB2, DNAJB4, DNAJC6, DNASE2, DOK4, DPM3, DPP7, DPYSL3, DRAP1, DSG2, DSP, DSTN, DVL3, DYNLL1, DYNLL2, DYNLT1, DYNLT3, EBF4, ECE1, ECH1, ECHS1, EDIL3, EDN1, EEF2, EFEMP2, EFNA1, EFNB1, EFNB2, EFNB3, EFS, EHBP1L1, EHD1, EHD3, EID1, EIF2AK1, EIF2S2, EIF3E, EIF4A2, EIF4B, ELAPOR2, ELOB, EMILIN1, ENO2, ENO3, ENTPD4, EPB41L3, EPB41L5, EPHB3, EPOR, ERP29, ERRFI1, ESD, ETFA, EXT1, EXT2, F11R, FABP3, FAM114A1, FAM168B, FAM32A, FAT1, FBLN2, FBN1, FBXL5, FBXW5, FGD1, FGF10, FGFR3, FHL1, FIBIN, FILIP1, FKBP10, FKBP8, FKBP9, FLOT1, FLOT2, FMOD, FN1, FNBP1, FOXH1, FRMD4B, FST, FURIN, FZD4, FZD6, FZD8, GAA, GAB2, GABARAPL2, GADD45B, GALC, GALK1, GALNT1, GAMT, GAS1, GATA4, GATA5, GATAD1, GATM, GBF1, GBP4, GCNT2, GDF6, GGA2, GHITM, GIPC1, GIPR, GLB1, GLG1, GLUL, GMPR, GNAS, GNG8, GNS, GOLM1, GOT1, GPC3, GPC6, GPR162, GPR173, GPRASP2, GPRC5C, GPX8, GRINA, GRN, GSE1, GUCY1B1, GYG2, GYS1, H1-0, H1-10, H2BC12, HACD1, HADHA, HAND1, HAND2, HAPLN1, HCFC1R1, HDLBP, HEPH, HES4, HEY1, HEYL, HIBADH, HIF1A, HLTF, HMGA2, HMGN1, HMGN3, HP1BP3, HRC, HS2ST1, HSD17B11, HSD17B14, HSDL2, HSPB1, HSPG2, HTRA1, ID2, ID4, IDH2, IFI27L2, IFITM2, IGBP1, IGDCC3, IGDCC4, IGF2, IGF2BP2, IGFBP7, IGLON5, IGSF3, IL3RA, IL6ST, ING4, INPPL1, INTS3, IRF2BP2, IRF2BPL, ISL1, ISLR, IST1, ISYNA1, ITGA6, ITGA7, ITGB5, ITM2B, IVNS1ABP, JAG1, JPH2, JTB, KANK1, KCNH2, KCTD12, KDELR1, KDELR2, KDELR3, KDM6A, KEL, KIF1C, KLHDC3, KLHDC8B, KMT2E, KRCC1, LAMA1, LAMA5, LAMB1, LAMB2, LAMC1, LAMP2, LAPTM4A, LBH, LDB1, LDOC1, LENG8, LGI2, LGMN, LGR4, LHFPL2, LIFR, LIMCH1, LIX1, LMO4, LOXL1, LPCAT4, LPGAT1, LRATD2, LRP1, LRRC32, LRRN4, LRRTM1, LTBP1, LTBP4, LUM, LYPD6, LZTS2, MAFB, MAGED1, MAGED2, MAGEF1, MAGEH1, MAMDC4, MAN1A1, MAP1A, MAP2K2, MAP4, MAPK8IP3, MARVELD1, MASP1, MDFIC, MDK, MEF2A, MEF2C, MEGF6, MEGF8, MEST, METRNL, METTL9, MFAP4, MFGE8, MGAT3, MGAT4B, MIB2, MID1, MKRN1, MLLT1, MMD, MMP15, MOAP1, MOGS, MORN4, MPG, MRC2, MRFAP1, MRPL10, MRPL41, MRPS26, MSRB2, MSX2, MT-CO1, MT-CO3, MT-ND1, MT-ND3, MT-ND5, MT-ND6, MTX2, MVK, MXD3, MXD4, MXRA8, MYH10, MYH6, MYL4, MYL6B, MYL7, MYL9, MYLIP, MYO15B, MYO1D, MYO6, MYOCD, MYRF, NAP1L1, NAPRT, NAT14, NBDY, NBR1, NCBP2AS2, NCOA4, NCSTN, NDN, NDRG2, NDST1, NDUFA1, NDUFA8, NDUFB10, NDUFB3, NDUFB7, NDUFS4, NEBL, NEO1, NEURL1B, NFATC4, NHERF1, NHERF2, NICOL1, NID1, NID2, NINL, NIPSNAP1, NIPSNAP3A, NISCH, NKX2-5, NKX2-6, NLGN2, NME3, NME4, NNT, NOG, NOTCH2, NOTCH3, NPC2, NPDC1, NPTN, NR2F6, NRARP, NRP1, NUCB1, NUDT4, NUMA1, NXN, NXPH2, NYNRIN, OAZ2, ODC1, OGA, OGT, OLFML3, ORMDL3, OSBPL8, OSBPL9, OST4, OSTF1, OTX2, P3H4, P4HA1, PABPC1L, PABPN1, PACS2, PALLD, PALM, PAN2, PAPSS1, PAQR6, PAQR8, PBK, PBXIP1, PCBP4, PCDH18, PCDH7, PCED1A, PCMTD2, PCOLCE, PCYOX1, PDCD4, PDGFRA, PDGFRB, PDK1, PDLIM5, PEBP1, PEG10, PEX6, PFDN5, PFKM, PFKP, PFN2, PGGHG, PGM1, PHGDH, PHKB, PHLDA3, PHPT1, PIGS, PIP4K2B, PIP4P2, PJA2, PKN1, PKP2, PLCD1, PLD3, PLEC, PLEKHA6, PLIN2, PLIN3, PLOD1, PLOD2, PLPPR3, PLS3, PLTP, PLXNA1, PLXNB2, PMEL, PNISR, PNMA1, PNMA8A, PNRC1, PNRC2, POGK, POLDIP2, PPDPF, PPP1R14A, PPP2R5A, PPP2R5D, PPP3CA, PRDX2, PRDX5, PRDX6, PRKAR2B, PRNP, PRRT2, PRRX2, PRSS23, PSAP, PSIP1, PSME1, PTH1R, PTN, PTPN13, PTPRA, PTPRD, PTPRF, PTPRM, PVR, PXDN, PYGB, QPRT, RAB11B, RAB11FIP3, RABL6, RAD21, RAD23B, RAPGEF1, RASL12, RBFOX2, RBM20, RBM24, RBMX, RCSD1, RELN, REPIN1, RERE, RFTN1, RGS4, RHOBTB3, RHOT2, RING1, RNF5, ROBO1, ROGDI, ROR1, RPL15, RRAGA, RRM2B, RSPO4, RTL5, RTL8C, RTN3, S100A10, S100A4, S100A6, S1PR1, SAMD1, SAMD11, SARAF, SAT2, SBSPON, SC5D, SCAND1, SCCPDH, SCMH1, SCRN2, SCYL1, SDC2, SDHA, SEC23A, SELENBP1, SELENOW, SEMA6B, SERINC1, SERPING1, SESN3, SEZ6L2, SFRP1, SFRP5, SGSM3, SH3BGRL, SH3BP4, SH3GLB1, SH3PXD2A, SHC2, SHD, SIDT2, SIGMAR1, SIPA1L2, SKP2, SLBP, SLC1A3, SLC22A17, SLC25A1, SLC25A36, SLC25A37, SLC2A1, SLC2A4RG, SLC38A1, SLC38A2, SLC39A7, SLC39A8, SLC40A1, SLC41A1, SLC5A3, SLC7A2, SLIT2, SLIT3, SMAD3, SMAD6, SMAD7, SMARCA1, SMIM20, SMO, SMTNL2, SMYD1, SNAI2, SND1, SNTA1, SNX3, SNX7, SORBS3, SOX12, SPARC, SPEG, SPIN4, SPINT2, SPSB4, SPTAN1, SPTBN1, SRC, SREBF2, SRSF5, SSBP2, SSBP4, SSC4D, ST13, STAC, STOM, STT3B, STX10, STX16, SUGP2, SUMF2, SUMO3, SYNGR1, TBX20, TCEA2, TCEAL4, TCF3, TCIRG1, TDRP, TEAD3, TEK, TERF2IP, TGFB2, TGFBR3, THBS1, THRA, THYN1, TIA1, TLE5, TM7SF3, TMED10, TMED4, TMEM101, TMEM123, TMEM129, TMEM135, TMEM141, TMEM14C, TMEM167A, TMEM185A, TMEM200B, TMEM219, TMEM245, TMEM263, TMEM54, TMEM59, TMEM87A, TMEM88, TMEM9, TMEM98, TMUB1, TNFRSF19, TNNC1, TNNI1, TNNT2, TNRC18, TNS3, TP53INP1, TPM1, TPM2, TRA2A, TRAPPC6A, TRO, TRPC4AP, TRPM4, TSC22D1, TSPAN13, TSPAN18, TSPO, TSR3, TTC17, TTC3, TUB, TWIST1, TXNIP, TYRO3, UBE2D2, UBE2E1, UBE2H, UBE2L6, UBE2R2, UBL7, UBQLN4, UBXN1, UNC45B, UNC5B, UNC5C, UQCR10, UQCRC1, UQCRC2, UQCRFS1, USP22, UTRN, VASH1, VCAN, VEGFB, WDR54, WDR6, WDR86, WDTC1, WFIKKN1, WNK1, WNT5A, WSB1, YAP1, YIF1B, YIPF2, YKT6, ZBTB12, ZCCHC24, ZFAND3, ZFP36L1, ZMYM3, ZNF217, ZNF219, ZNF385A, ZNF467, ZNF516, ZNF608, ZNF761, ZNF83

Column: sxac086_suppl_supplementary_table_s5.xlsx-genecluster1-Cluster_S2
Caption: 3 clusters by consensus clustering. The genes in each cluster can be found in **Supplementary Table S5**  Click here for additional data file
Genes (731): AARS1, ACACA, ACSL3, ACSL4, ACSS2, ACTR1B, ADA, ADAM15, ADIPOR1, AFAP1L1, AGPAT2, AHCYL1, AIP, AKAP17A, ALDH18A1, AMOTL2, ANAPC11, ANKRD1, ANLN, ANP32B, ANXA1, AP2M1, AP3D1, APEH, APLN, APMAP, ARCN1, ARF4, ARFGAP3, ARHGAP11A, ARHGAP23, ARHGEF2, ARID3B, ARL4C, ARL4D, ARL5B, ARL6IP1, ARPC2, ASCC3, ASH2L, ASNS, ASPM, ATN1, ATP13A3, ATP1B3, ATP6V1E1, ATXN2L, AURKA, AURKB, B3GAT3, B4GALT2, BAX, BAZ2A, BCAT1, BCL2L1, BEX4, BIRC5, BSG, BTAF1, BTF3, BTG3, BUB1, BUB1B, BZW2, C18orf54, C19orf53, C9orf40, CACHD1, CACNG7, CAPG, CAPN2, CASC3, CAVIN1, CBX1, CBX3, CBX5, CCDC85B, CCNA2, CCNB1, CCNB1IP1, CCNB2, CCND1, CCND2, CCNG1, CCNI, CCNY, CCT4, CD151, CD164, CD320, CD63, CD81, CD99, CDC20, CDC25B, CDC25C, CDC42EP1, CDCA2, CDCA8, CDK1, CDK16, CDKN1A, CDKN3, CDT1, CELF1, CENPA, CENPH, CENPV, CEP20, CEP55, CERK, CHCHD2, CHMP1B, CHMP5, CIAO2B, CIB1, CIT, CKAP2, CKAP5, CKS1B, CKS2, CLDN11, CLIC4, CLIP2, CNBP, CNPY3, COL9A2, COLGALT1, COPA, COPB1, COPG1, CORO1B, CORO1C, COX17, COX6B1, COX7A2, COX8A, CRHBP, CRMP1, CSDE1, CST1, CTNNAL1, CYP2S1, DAB2, DAP, DCXR, DDX3Y, DDX50, DEK, DEPDC1, DEPDC1B, DHCR7, DHPS, DLGAP5, DNAJB5, DNAJC1, DRAM2, DVL1, DYRK2, DYSF, EBP, EBPL, ECT2, EEF1A1, EGFL7, EHD2, EI24, EIF2S3, EIF3D, EIF3L, EIF4EBP1, EIF4H, ELOVL1, ELOVL5, ENOPH1, EPB41L2, EPHB4, EPRS1, ERG, ERG28, ERH, ERLEC1, ERVH48-1, ESAM, ESYT1, ETS1, ETV4, EVA1B, EXOC3L1, F2R, F2RL2, FADS1, FADS2, FAM3C, FAM89A, FAU, FBL, FBLN1, FBXO5, FDFT1, FDXR, FERMT2, FGD5, FGFRL1, FKBP4, FLI1, FLT1, FLT4, FSTL1, FTH1, FTL, FXR1, FXYD5, FZD2, G3BP2, GABARAPL1, GAD1, GADD45A, GANAB, GATA2, GATA3, GDF15, GDI1, GDI2, GFPT1, GGH, GIT1, GJC1, GLA, GLO1, GLUD1, GNA13, GNB1, GNB2, GNB4, GNG5, GOLPH3, GOLT1B, GORASP2, GPC2, GPC4, GPSM3, GPX1, GPX4, GRAMD1A, GRAP2, GRK2, GRPR, GSR, GSTO1, GTPBP1, GTSE1, H2AX, H2AZ2, H3-3B, HACD3, HDAC1, HDAC7, HDGF, HEXB, HHEX, HINT1, HJURP, HK1, HK2, HLA-A, HLA-DRB1, HLA-E, HMCES, HMGA1, HMGB2, HMGCS1, HMGN4, HNRNPA3, HNRNPC, HNRNPH3, HNRNPUL1, HOXB2, HPRT1, HPS3, HS3ST3A1, HSP90B1, HYOU1, ID1, ID3, IDS, IER5, IER5L, IFI16, IFITM1, IFITM3, IFNGR1, IGFBP2, IMPDH2, INCENP, INKA1, INPP1, INPP5F, INSIG1, IPO5, IPO7, IQGAP1, ISOC1, ITGB1, ITM2C, IWS1, JCAD, JPT1, JUND, KARS1, KDM1A, KDR, KIAA1191, KIF11, KIF14, KIF18B, KIF20A, KIF22, KIF2C, KIF4A, KIFC1, KNSTRN, KPNA2, KYAT3, LAMC3, LAPTM4B, LARP1, LGALS1, LIN28A, LITAF, LMAN1, LMAN2, LONRF1, LOXL2, LPIN2, LRIG3, LSM14A, LSM2, LSM4, LSM7, LSS, LTAP1, LYN, LYPLA1, M6PR, MAD2L1, MAFG, MAN2A1, MAPKAPK2, MARCKS, MARK4, MASTL, MBD4, MCRIP1, MDFI, MDH2, METTL26, MGAT5, MGME1, MIB1, MIS18BP1, MKI67, MKNK2, MLF2, MMADHC, MMRN2, MOB1B, MORF4L2, MPZL1, MRC1, MRPL37, MSMO1, MSN, MT-CO2, MT-ND4, MT-ND4L, MTCH1, MTF2, MTHFD2, MTMR2, MTPN, MVD, MYBL2, MYDGF, MYO1C, MZT1, NAB1, NAB2, NACA, NCAPD2, NCKIPSD, NDC80, NDE1, NDUFB4, NEK2, NELFB, NEMP1, NEU1, NMD3, NOAZFP, NOP53, NOTCH1, NPM1, NQO1, NQO2, NT5DC2, NTS, NUDT21, NUF2, NUFIP2, NUSAP1, OCIAD2, ORAI1, ORC6, OSTC, P2RY1, P3H1, P3H3, P4HB, PABPC1, PANK3, PBX2, PCBP1, PCDH10, PCDH17, PCMT1, PCNP, PCSK9, PDCD5, PDIA4, PDIA6, PEA15, PEAR1, PERP, PFDN2, PFDN4, PHF1, PIF1, PIK3C2A, PIKFYVE, PIM1, PIM3, PIMREG, PIP4K2A, PKN3, PLAU, PLCXD1, PLEKHB2, PLK1, PLK2, PLK3, PLK4, PLOD3, PLVAP, POLD2, PPIB, PPIH, PPP1CC, PPP1R15B, PPP1R9B, PPT1, PRC1, PRDX4, PRKCSH, PRR11, PRRC2A, PRRT1B, PRTG, PSAT1, PSMD8, PSRC1, PTBP3, PTGES3, PTMS, PTPN1, PTPRG, PTTG1, PTTG1IP, PYCR1, PYGO2, QPCTL, RAB11A, RAB1A, RAB1B, RAB32, RAB7A, RAC1, RAC3, RACGAP1, RACK1, RAD21L1, RAD23A, RAD51AP1, RALB, RAMP2, RAP2A, RAP2B, RASA3, RASGRP3, RASIP1, RBPMS2, RCC1, RCN1, RCN2, RCN3, RCOR1, RDX, REEP4, RGS10, RGS5, RHBDF1, RHEB, RHOA, RLIM, RNF11, RNF26, RNF44, RPL10, RPL11, RPL12, RPL13, RPL13A, RPL18, RPL18A, RPL19, RPL22, RPL24, RPL27, RPL27A, RPL28, RPL29, RPL3, RPL30, RPL31, RPL32, RPL34, RPL35, RPL35A, RPL36, RPL37, RPL38, RPL39L, RPL4, RPL7A, RPL8, RPLP0, RPLP1, RPLP2, RPN1, RPN2, RPS11, RPS12, RPS13, RPS14, RPS15, RPS16, RPS17, RPS18, RPS19, RPS2, RPS21, RPS24, RPS25, RPS27, RPS27A, RPS3, RPS3A, RPS5, RPS8, RPS9, RRAS, RSL24D1, RUVBL2, S100A16, SACK1D, SACM1L, SAE1, SAMSN1, SAT1, SCD, SCRN1, SDCBP, SEC13, SEC24D, SEC61G, SELE, SELENOF, SELENON, SERP1, SERPINB9, SERPINE2, SERPINH1, SETD5, SF3B1, SFPQ, SFXN1, SHANK3, SHISA5, SINHCAF, SKA2, SKI, SLC12A4, SLC16A1, SLC16A3, SLC17A9, SLC1A5, SLC25A5, SLC25A6, SLC29A2, SLC2A3, SLC39A14, SLC3A2, SLC44A1, SLC44A2, SLC4A7, SLC71A1, SMC4, SMCO4, SMS, SMURF2, SNRPA, SNRPD2, SNRPG, SNU13, SOCS3, SOX18, SPAG5, SPC25, SPCS3, SPP1, SQLE, SQSTM1, SRP9, SRPRA, SRRM1, SRRM2, SSR3, STAM, STARD4, STARD8, STAT1, STK17A, STK26, STMN1, STRAP, STX3, SUCLG2, SUMO2, SURF4, SYPL1, TACC3, TAF1D, TAF7, TBC1D4, TCEAL5, TCERG1, TCIM, TFPI, TFPI2, TGFBI, TIE1, TIMP1, TIMP3, TKT, TM4SF1, TMBIM1, TMBIM6, TMED9, TMEM97, TMSB15A, TNFRSF10B, TNFRSF10C, TNFRSF1B, TNKS2, TNPO1, TOMM20, TOMM7, TOP2A, TOR4A, TPST2, TPT1, TPX2, TRAF7, TRAM1, TRAP1, TRIM5, TRIP6, TRMT112, TROAP, TSPAN6, TTK, TTYH3, TUBG1, TUNAR, TYMS, UBA2, UBA52, UBALD2, UBC, UBE2C, UBE2K, UBE2M, UBE2S, UBE2T, UCP2, UQCRH, USO1, VAMP5, VAMP7, VANGL2, VASN, VAT1, VAV3, VBP1, VDAC1, WASF2, WBP11, WBP2, WDHD1, WIPI1, WWP1, XPNPEP1, YBX3, YWHAE, ZCCHC3, ZFP36L2, ZGRF1, ZIC2, ZMYND8, ZNF121, ZNF146

Column: sxac086_suppl_supplementary_table_s5.xlsx-genecluster1-Cluster_S3
Caption: 3 clusters by consensus clustering. The genes in each cluster can be found in **Supplementary Table S5**  Click here for additional data file
Genes (1285): AAGAB, AATF, ABCE1, ABCF1, ABCF2, ABHD17A, ABRACL, ABT1, ABTB2, ACAT2, ACIN1, ACLY, ACOT7, ACTB, ACTG1, ACTL6A, ACTN1, ACTR2, ACTR3, ACVR1B, ACVRL1, ADAM10, ADAM19, ADAMTS15, ADAMTS3, ADAMTS9, ADD3, ADGRL4, ADIPOR2, ADORA1, ADRM1, ADSS2, AHSA1, AIMP2, AKAP12, AKIP1, AKIRIN1, ALDH1B1, ALDOA, ALG8, ALYREF, AMD1, AMIGO2, AMMECR1L, AMOTL1, ANGPT2, ANKRD50, ANO4, ANP32E, ANPEP, ANTXR1, ANTXR2, ANXA2, ANXA5, ANXA6, AP1B1, AP1S2, AP2B1, AP2S1, APEX1, API5, APLNR, APRT, ARAP3, ARF3, ARF6, ARHGAP29, ARHGAP31, ARHGAP40, ARHGDIA, ARL8A, ARMCX2, ARPC4, ARPC5, ARPC5L, ARRB1, ASF1B, ASS1, ATAD3A, ATF4, ATIC, ATP1A1, ATP1B1, ATP6V0B, ATP6V1G1, ATXN7L3, AUNIP, AUP1, AURKAIP1, AVEN, AZIN1, B3GALT6, B4GALT5, BAG3, BANF1, BAZ1A, BAZ1B, BCAP31, BCAR1, BCAR3, BCAS2, BCL2L12, BCL6B, BFAR, BHLHE40, BIN1, BMERB1, BMS1, BOK, BOP1, BRD2, BRIX1, BTBD10, BTBD3, BTG2, BYSL, BZW1, C14orf119, C1QBP, C6orf62, CA11, CA2, CAB39, CACYBP, CAD, CADM1, CALM1, CALR, CANX, CAP1, CAPNS1, CAPRIN2, CAPZA1, CAPZB, CASP3, CAVIN3, CBFB, CBX2, CCAR2, CCDC124, CCDC137, CCDC167, CCDC47, CCDC86, CCN1, CCT2, CCT3, CCT5, CCT6A, CCT7, CCT8, CD276, CD2BP2, CDC123, CDC25A, CDC37, CDC42, CDC42BPB, CDC42EP2, CDC42SE1, CDC45, CDC6, CDCA4, CDCA5, CDCA7, CDH11, CDH24, CDH5, CDK11B, CDK17, CDK2AP1, CDK2AP2, CDK4, CDK9, CDR2L, CDV3, CEACAM21, CEBPZ, CENPB, CENPF, CENPI, CENPU, CENPW, CENPX, CER1, CFL1, CFLAR, CHAF1A, CHD7, CHMP1A, CHMP4B, CHMP7, CHPF, CHSY1, CHTF8, CIP2A, CITED2, CLDN6, CLIC1, CLK2, CLMP, CLPTM1L, CLSPN, CLTA, CLTC, CMTM3, CMTM6, CNDP2, CNN1, CNN2, CNN3, CNTNAP2, COA7, COL13A1, COL26A1, COL5A1, COL5A2, COL7A1, COLEC12, COPRS, COPS3, COTL1, COX5B, COXFA4, CRABP2, CREB3, CREB3L2, CRIM1, CRIPTO, CRK, CSE1L, CSF1, CSK, CSNK1G2, CSRNP1, CSRNP2, CSRP1, CSTF2T, CTH, CTNNA1, CTNNB1, CTPS1, CTTN, CTXN1, CUTA, CXXC5, CYB5B, CYCS, CYP1B1, CYP26A1, CYRIA, CYSTM1, DAD1, DAPK3, DAXX, DAZAP1, DBI, DBN1, DCBLD1, DCTPP1, DCUN1D5, DDX1, DDX11, DDX18, DDX21, DDX23, DDX39A, DDX3X, DDX5, DDX56, DENR, DGUOK, DHCR24, DHX15, DHX33, DHX9, DIAPH1, DIAPH3, DIP2B, DKC1, DLC1, DLG5, DLL3, DNA2, DNAJA1, DNAJB11, DNMT1, DNMT3B, DNTTIP2, DPH2, DPM1, DPP3, DPY19L1, DPYSL2, DRG1, DSCC1, DTL, DUS3L, DUSP1, DUSP2, DUSP23, DUSP5, DUSP6, DYNC2I2, E2F1, E2F4, EBNA1BP2, ECD, ECM1, EDF1, EEF1B2, EFHD2, EFTUD2, EGLN3, EGR1, EHD4, EIF1, EIF2S1, EIF3A, EIF3B, EIF3G, EIF3I, EIF3J, EIF3K, EIF4EBP2, EIF4G1, EIF4G2, EIF5, EIF5A, EIF5AL1, EIF5B, EIF6, ELK3, ELL2, ELMO1, ELOA, EMILIN2, EML4, EMP1, EMP3, EMX1, ENC1, ENDOD1, ENO1, ENSA, ENTR1, EOMES, EPHA2, EPHB2, ERF, ETF1, ETS2, ETV2, ETV3, ETV6, EWSR1, EXOC3L2, EXOSC2, EXOSC8, EXOSC9, EZH2, EZR, F2RL1, F3, FADD, FAM107B, FAM219A, FAM222A, FAM43A, FANCI, FAR1, FARSA, FARSB, FASN, FASTKD4, FBLIM1, FBN2, FBXL19, FBXL7, FDPS, FDX1, FEN1, FGFR1, FHL3, FHOD1, FKBP1A, FKBP3, FLNA, FLNB, FLNC, FLVCR1, FMNL3, FNBP1L, FOS, FOSL1, FOSL2, FOXC1, FOXF1, FOXJ2, FRMD8, FSCN1, FSHR, FUBP1, FUS, FZD7, G3BP1, G6PC3, G6PD, GABBR1, GAPDH, GAR1, GART, GATA6, GATAD2A, GBA2, GCLM, GET3, GFPT2, GINS1, GINS4, GJA1, GJA4, GLRX3, GLS, GMFB, GMNN, GNAI2, GNG11, GNL1, GNL2, GNL3, GOPC, GOT2, GPATCH4, GPR108, GPR4, GPX3, GREB1L, GRPEL2, GRWD1, GSPT1, GSTP1, GTF3C6, GTPBP4, GYPB, GYPC, H1-2, H2AZ1, HACD2, HAS2, HAT1, HAUS1, HCFC1, HEATR1, HEG1, HLX, HM13, HMGB1, HMGB3, HMGCR, HMGN2, HMMR, HMOX2, HNRNPA0, HNRNPA1, HNRNPA2B1, HNRNPAB, HNRNPD, HNRNPDL, HNRNPF, HNRNPH1, HNRNPK, HNRNPL, HNRNPM, HNRNPR, HNRNPU, HPDL, HSD17B10, HSP90AA1, HSP90AB1, HSPA14, HSPA2, HSPA4, HSPA5, HSPA8, HSPA9, HSPB8, HSPBP1, HSPD1, HSPH1, HTATSF1, HYAL2, IARS1, ICMT, IDH1, IDI1, IER2, IER3, IFRD2, IFT25, IGF2BP1, IGF2R, IGFBP4, IGFBP6, IGSF8, IL11, IL17RD, IL4R, ILF2, ILF3, INAVA, IRAK1, IRF3, IRX3, ISG20L2, ISM1, ITGA5, ITGA8, ITGAV, ITM2A, ITPA, ITPRID2, JAK1, JAM3, JPT2, JUN, JUNB, JUP, KBTBD2, KCNA5, KCNK5, KDM5C, KHDRBS1, KHSRP, KIF21B, KIF5B, KIF5C, KIRREL1, KLF10, KLF2, KLF6, KLF7, KLHL4, KLHL6, KPNA4, KPNB1, KRT18, KRT19, KRT8, L1CAM, L1TD1, LAMP1, LAMTOR1, LARP7, LASP1, LBR, LCP1, LDB2, LDHA, LDHB, LDLR, LFNG, LGR5, LHX1, LIMA1, LIMD2, LIPG, LMF2, LMNA, LMNB1, LMNB2, LMO2, LONP1, LPCAT1, LRP10, LRRC42, LRRC59, LRRC8A, LRRN2, LSG1, LSR, LTV1, LYAR, LYPLA2, MACF1, MACROH2A2, MAGEA4, MAGEB17, MAGOH, MANF, MAP1B, MAP2K1, MAP3K11, MAP4K4, MAP7D1, MAPK1IP1L, MAPRE1, MAPRE2, MARCKSL1, MARS2, MAT2A, MB21D2, MBOAT7, MCAM, MCL1, MCM10, MCM2, MCM3, MCM4, MCM5, MCM6, MCM7, MCM8, MCMBP, MELK, MEPCE, METTL3, MEX3B, MEX3C, MEX3D, MFAP2, MICAL1, MICALL1, MIDN, MIS18A, MLEC, MLH1, MLLT11, MMP14, MMP2, MMP9, MORF4L1, MOSPD1, MPHOSPH6, MRPL14, MRPL15, MRPL18, MRPL20, MRPL3, MRPL47, MRPL51, MRPL52, MRPS34, MRTO4, MSH6, MSX1, MT-ATP6, MT-ATP8, MT-CYB, MT-ND2, MT2A, MTA2, MTERF3, MYADM, MYBBP1A, MYC, MYH9, MYL12A, MYL12B, MYL6, MYO10, MYO1B, MYORG, NAA15, NAA50, NACC1, NAE1, NAP1L4, NARS1, NASP, NAT10, NCAPG, NCAPH2, NCLN, NCOA5, NDFIP2, NDUFA6, NDUFB6, NDUFS5, NDUFS6, NECAP2, NECTIN2, NELFE, NES, NET1, NFE2L1, NFKB2, NFKBIA, NHP2, NIBAN2, NIFK, NIP7, NIPA2, NNAT, NOC2L, NOC3L, NOC4L, NOL11, NOL6, NOL7, NOLC1, NOP10, NOP2, NOP56, NOP58, NPC1, NPLOC4, NPPB, NPR1, NR1H2, NR4A1, NRAS, NRBP1, NRP2, NSDHL, NSUN2, NTRK1, NUAK2, NUCKS1, NUCLEOLIN, NUDC, NUP153, NUP160, NUP188, NUP205, NUP50, NUP54, NUP88, NUS1, NUTF2, NXT1, OAF, OAZ1, ORC1, ORC2, P3H2, PA2G4, PABIR2, PACSIN2, PAICS, PAK1IP1, PALD1, PAMR1, PAPSS2, PARK7, PARP1, PBDC1, PCNA, PCNX3, PDAP1, PDCD11, PDGFB, PDIA3, PDLIM1, PDLIM3, PDLIM7, PELI1, PES1, PFAS, PFKFB3, PFN1, PGAM1, PGD, PGK1, PGP, PGRMC1, PHB1, PHB2, PHC2, PHF23, PHF5A, PHLDA1, PHLDA2, PHLDB2, PHRF1, PI4K2A, PIAS3, PICALM, PIK3CD, PITPNA, PITPNM1, PKD2, PKDCC, PKIG, PKM, PKMYT1, PLAUR, PLCG1, PLEKHG2, PLSCR1, PLXNA2, PLXND1, PMAIP1, PMP22, PNN, PNO1, PODXL, POLR2A, POLR2B, POLR2L, POMP, POP7, POU5F1, PPAT, PPFIBP1, PPIA, PPIF, PPIL1, PPM1F, PPM1G, PPP1CA, PPP1R12C, PPP1R14B, PPP1R15A, PPP1R18, PPP2R1A, PPP4C, PPRC1, PRDX1, PRDX3, PRELID1, PREX1, PRKAR1A, PRKCD, PRKD2, PRKD3, PRKDC, PRMT1, PRMT5, PROSER2, PRPF19, PRPF38A, PRPF4, PRPF40A, PRPF6, PRPF8, PRPS1, PRRC2C, PSMA3, PSMA4, PSMA5, PSMA7, PSMB1, PSMB2, PSMB3, PSMB4, PSMB5, PSMB6, PSMB7, PSMC2, PSMC3, PSMC4, PSMD1, PSMD11, PSMD12, PSMD13, PSMD14, PSMD2, PSMD3, PSMD4, PSMD7, PSME3, PSME4, PSMG1, PSTPIP2, PTBP1, PTK2, PTK7, PTMA, PTP4A2, PTP4A3, PTPN11, PTPN12, PUF60, PUM3, PUS7, PWP1, PXN, QPCT, QSOX2, RAB10, RAB13, RAB35, RAB8B, RABGGTB, RAD51, RAD54L, RALA, RALY, RAN, RANBP1, RANBP2, RANGAP1, RARS1, RASGRP2, RASSF10, RASSF2, RBBP4, RBBP8, RBM14, RBM15B, RBM3, RBM42, RBMS1, RCC2, RCE1, RECQL, RECQL4, RESF1, RFC2, RFC3, RFC4, RFWD3, RGL1, RGL2, RHBDD2, RHBDD3, RHOB, RHOC, RHOG, RHOJ, RIC8A, RND3, RNF145, RNF25, RNPEP, ROCK2, ROMO1, ROR2, RPF1, RPF2, RPIA, RPL10A, RPL23, RPL36AL, RPL37A, RPL41, RPL5, RPL6, RPL7, RPS20, RPS23, RPS4X, RPS4Y1, RPS6, RPS7, RPSA, RRAS2, RRBP1, RRM1, RRM2, RRP1, RRP1B, RRP36, RRP7A, RRP9, RRS1, RSL1D1, RSU1, RTCA, RTN4, RYBP, S100A11, SACK1H, SALL1, SALL4, SART1, SBDS, SCAF1, SCARF2, SDC3, SDC4, SDF2L1, SEC61A1, SEC61B, SELENOI, SELENOK, SELENOS, SEMA4C, SEMA6C, SEMA7A, SEPHS1, SERBP1, SERINC3, SERPINE1, SET, SETX, SF1, SF3A1, SF3A2, SF3A3, SF3B3, SF3B4, SF3B5, SFRP2, SGPL1, SH2B3, SH2D2A, SH2D3C, SH3BGRL3, SHC1, SHISA2, SHMT2, SIGLEC15, SIPA1L1, SKA3, SLC12A7, SLC20A1, SLC25A13, SLC25A22, SLC25A39, SLC26A6, SLC27A3, SLC27A4, SLC2A6, SLC35A4, SLC35B2, SLC39A1, SLC5A6, SLC7A1, SLC7A5, SLIRP, SLTM, SLX9, SMARCC1, SMARCD1, SMC1A, SMC2, SMG5, SMIM15, SMOX, SMYD5, SNAI1, SNCG, SNN, SNPH, SNRNP200, SNRNP70, SNRPB, SNRPB2, SNRPC, SNRPD1, SNRPD3, SNRPE, SNRPF, SNX17, SOD1, SORBS1, SOX11, SOX4, SOX7, SOX9, SP5, SP6, SPOCK3, SPRED2, SPRY1, SPRY2, SPRY4, SRD5A3, SRF, SRM, SRP14, SRPK1, SRRT, SRSF1, SRSF10, SRSF2, SRSF3, SRSF6, SRSF7, SRSF9, SS18, SSB, SSBP1, SSNA1, SSRP1, ST6GAL1, STARD7, STAT6, STC1, STIP1, STK40, STOML2, STT3A, SUB1, SUMO1, SUPT16H, SUV39H2, SV2A, SYNCRIP, SYNGAP1, TAF13, TAF15, TAGLN, TAGLN2, TAL1, TAMALIN, TARDBP, TARS1, TCEAL7, TCEAL8, TCEAL9, TCF19, TCOF1, TCP1, TCTN3, TDG, TEAD2, TEAD4, TELO2, TFAM, TFCP2, TFDP1, TFE3, TFRC, TGFB1, TGIF1, TGOLN2, THBD, THRAP3, THY1, TIAM1, TIMELESS, TIMM10, TIMM13, TIMM17A, TIMM23, TIMM8B, TIPIN, TK1, TLN1, TLNRD1, TLR4, TM9SF2, TM9SF3, TMC6, TMED2, TMEM109, TMEM165, TMEM43, TMEM74B, TMPO, TMSB10, TMSB4X, TNC, TNFAIP1, TNFAIP2, TNFRSF10D, TNFRSF12A, TNFRSF1A, TNFRSF21, TNFSF9, TNIK, TNNT1, TNS2, TOMM34, TOMM40, TOP1, TOP2B, TOPBP1, TOR1A, TP53, TP53I11, TPD52L2, TPI1, TPM3, TPM4, TPP2, TRA2B, TRAF4, TRIM24, TRIM28, TRIM71, TRIP10, TRIP12, TRIP13, TRIR, TRMT1, TRMT10C, TSKU, TSLIG3A, TSN, TSR1, TTC1, TUBA1A, TUBA1B, TUBA1C, TUBB, TUBB2A, TUBB2B, TUBB4B, TUBB6, TUFM, TWNK, TXLNA, TXN, TXNRD1, U2AF2, UBB, UBE2D3, UBE2L3, UBE2N, UBE2Z, UBL5, UBLCP1, UBQLN1, UBR7, UCHL1, UGDH, UGGT1, UHRF1, UNG, URB2, UROD, USB1, USF1, USP14, USP5, USP7, UTP11, UTP14A, UTP18, UTP20, UTP3, UTP4, VAMP8, VARS1, VASP, VCL, VCP, VGF, VIM, VPS25, VRK1, VRTN, VWF, WARS1, WDR1, WDR4, WDR43, WDR46, WDR5, WDR75, WLS, XBP1, XPO6, XRCC5, XRCC6, XRN2, YBX1, YEATS4, YES1, YRDC, YTHDF1, YTHDF2, YWHAB, YWHAG, YWHAH, YWHAQ, YWHAZ, ZAP70, ZBED1, ZBTB2, ZC3H15, ZC3H7B, ZC3HAV1, ZDHHC18, ZDHHC5, ZFP36, ZFP42, ZIC3, ZMPSTE24, ZNF202, ZNF281, ZNF331, ZNF598, ZNF622, ZNF710, ZNF792, ZRANB2, ZSWIM6, ZWILCH, ZWINT, ZYX
